Paper: PMC12291313
Gene lists read by software from the paper's tables and supplementary files (Rummagene). Names were converted to human gene symbols, whatever the organism studied; row order is not kept.

Column: 12964_2025_2363_MOESM1_ESM.docx-4-Genes
Genes (7): FKBP5 KLK2 KLK3 NKX3-1 PLPP1 PMEPA1 TMPRSS2

Column: 12964_2025_2363_MOESM1_ESM.docx-4-Genes_1
Genes (6): ALDH1A3 AR FOXA1 GATA2 SLC45A3 STEAP4
